Paper: PMC11143283
Gene lists read by software from the paper's tables and supplementary files (Rummagene). Names were converted to human gene symbols, whatever the organism studied; row order is not kept.

Column: 41598_2024_Article_63018.nxml-Table_2-Gene
Genes (26): POMC BMP1 BMP4 FBN1 TFIP11 SPP1 ACE ANGPT2 IL33 CTSS CTSC CSF1 IGF2 NTF3 ANGPTL1 NPFF RARRES2 ADM5 C3 BMP2K SMIM20 BMP2 EDN1 ANGPT1 NUCB2 INHBB

Column: 41598_2024_63018_MOESM2_ESM.docx-0-Gene_Name
Genes (182): TRH CALCB APELA EDN2 ANGPTL1 CSF3 BMP10 IL21 IL17B UCN IFNG STC1 NPVF TNF IL20 TAC1 MZB1 SERPINE1 NPY NTF3 ANGPTL5 ANGPT4 PRLH CSF1 HBEGF CCL2 LCN15 FST CTSC PNOC GCG IL17C LCN10 BDNF TAFA5 IL11 FNDC5 COPA C3 OXT IFNE BMP7 BMP2K PTH AVP PMCH AMH LCN2 ADM IL23A KLK1 GAST IL16 ACE2 IFNL3 ANGPTL3 GRP IL4 ITLN1 IL9 BMP2 CTSL PPY IL19 IL7 NMU BMP5 IL17A PDYN ADM2 GAL ANGPTL6 ANGPT2 ADIPOQ THPO IL12A ENHO NPPB NPFF TFIP11 IL12B NTS FGF21 IL15 IL34 NAMPT NUCB2 INHA INHBC GHRL ADCYAP1 ANGPTL4 KLK10 FGF23 AGRP NPS MLN CSF2 INHBE IL22 OSTN SPP1 EDN3 IL33 IL13 VIP TSHB EPO IL2 IL1A CARTPT AGT ANGPTL2 VGF GHRH SST ACE LEP IFNB1 RBP4 KLK12 IL18 NGF IL5 UTS2 POMC REN IGF1 KLK5 IGF2 GNRH1 CCK PENK GIP KNG1 IL17F IL27 IL6 RETN BMP15 CFD IL36G BMP6 APLN INS KLK14 NPPA LCN6 IL24 BMP4 PRL FBN1 BMP3 INHBB CTSK IL10 HCRT ANGPTL7 ANGPT1 IL26 IL1B NPPC LCN8 IL36B ASIP INHBA NPW ANGPTL8 IFNK EDN1 BMP1 IL17D FSHB TAC3 HAMP CRH STC2 CTSS ADM5 PTHLH RARRES2 SMIM20

Column: 41598_2024_63018_MOESM2_ESM.docx-1-Gene_Name
Genes (58): NPFF SERPINE1 IL15 STC2 CTSC OSTN RARRES2 KLK10 IL17C RBP4 NAMPT ANGPTL2 APLN BMP2 POMC ANGPT2 IL33 UCN CFD CTSS ADM2 IGF2 SMIM20 IL16 ADIPOQ NTF3 IGF1 CCL2 BMP1 STC1 SPP1 IL36G CTSK AMH COPA C3 ENHO CSF1 ANGPTL1 INHBB ADM PRLH NUCB2 EDN1 CTSL ANGPT1 BMP4 ANGPTL4 ACE BMP2K FBN1 IL34 BMP6 LEP HBEGF ADM5 THPO TFIP11
